Source: Rummagene, which extracts columns of genes from supplementary tables. Genes are given as human symbols even where the study used another organism, and not in the table's order.

Genes (13): GHR EPOR MPL IL4R CSF2RB PRLR IL12RB2 IL9R IL7R IL2RG CNTFR IL23R IL12RB1
Column: elife-33685.nxml--Gene_name
Caption: receptors contain SxI/LP motifs, implying that their interaction with Eb1 may be widely conserved (**Table 1**)  The list of (S/T)x(I/L)P-containing cytokine receptors.All of these motifs are found in the cytoplasmic domain of the receptors. (S/T)x(I/L)P is underlinedGp130(IL6RT)IL12RB1IL12RB2IL23RIL2RGIL11RIL7RIL9RIL4RIL3RBEPORGHRPRLRTPORCNTFR

Paper: PMC5886756
